Paper: PMC6812029
Source: Rummagene, which extracts columns of genes from supplementary tables. Genes are given as human symbols even where the study used another organism, and not in the table's order.

Column: mmc1.docx-0-CBS
Caption: Multimedia component 1
Genes (12): ALDH7A1, BHMT, CHDH, CTH, MAT1A, MTHFR, MTR, PLD1, PLD2, PON1, SHMT1, SHMT2

Column: mmc1.docx-2-ALKBH8
Caption: Multimedia component 1
Genes (38): AS3MT, ASMT, CMTR1, COMT, COQ3, COQ5, DIMT1, DNMT1, DNMT3A, DNMT3B, DNMT3L, DPH5, EMG1, FTSJ1, FTSJ3, HENMT1, HNMT, INMT, METTL1, METTL2B, METTL3, METTL6, MRM2, NNMT, NSUN2, PEMT, PNMT, RNMT, TGS1, TPMT, TRDMT1, TRMT1, TRMT13, TRMT2B, TRMT44, TRMT5, TRMT61A, TRMT61B

Column: mmc1.docx-4-Gene_name_Function
Caption: Multimedia component 1
Genes (9): GAMT, GNMT, HEMK1, ICMT, LCMT1, LRTOMT, NTMT1, NTMT2, PCMT1

Column: mmc1.docx-5-Gene_name_Function
Caption: Multimedia component 1
Genes (39): ALKBH8, AS3MT, ASMT, CMTR1, COMT, COQ3, COQ5, DIMT1, DNMT1, DNMT3A, DNMT3B, DNMT3L, DPH5, EMG1, FTSJ1, FTSJ3, HENMT1, HNMT, INMT, METTL1, METTL2B, METTL3, METTL6, MRM2, NNMT, NSUN2, PEMT, PNMT, RNMT, TGS1, TPMT, TRDMT1, TRMT1, TRMT13, TRMT2B, TRMT44, TRMT5, TRMT61A, TRMT61B

Column: mmc1.docx-7-ASH1L
Caption: Multimedia component 1
Genes (29): CAMKMT, DOT1L, EHMT1, EHMT2, EZH1, EZH2, KMT2A, KMT2B, KMT2C, KMT2D, KMT2E, KMT5A, NSD1, PRDM2, PRDM6, PRDM7, PRDM9, SETD1A, SETD1B, SETD2, SETD3, SETD7, SETDB1, SETDB2, SETMAR, SMYD2, SMYD3, SUV39H1, SUV39H2

Column: mmc1.docx-8-CARM1
Caption: Multimedia component 1
Genes (5): PRMT1, PRMT2, PRMT5, PRMT6, PRMT7
